Paper: PMC12868895
Source: Rummagene, which extracts columns of genes from supplementary tables. Genes are given as human symbols even where the study used another organism, and not in the table's order.

Column: 41598_2025_Article_34908.nxml-Table_3-Unnamed_0
Genes (6): CCL2 IL10 IL13 IL2 IL4 IL6
